Gene lists read by software from the paper's tables and supplementary files (Rummagene). Names were converted to human gene symbols, whatever the organism studied; row order is not kept.

Genes (1401): ABCB8, ABCC10, ABL1, ACAA1, ACBD3, ACIN1, ACLY, ACP1, ACSBG1, ACTB, ACTG1, ACTN1, ACTN4, ACTR1A, ACTR2, ACVR1, ACVR1B, ADAR, ADCY6, ADD1, ADD3, ADGRL2, ADO, ADRM1, AFG3L2, AFTPH, AHNAK, AHSA1, AK2, AKR1A1, AKR7A2, AKT1, ALDH1A1, ALKBH7, AMD1, AMZ2, ANG, ANKFY1, ANKRD13A, ANKRD13D, ANKRD52, ANKS1A, ANKZF1, ANO10, ANO8, ANXA1, ANXA11, ANXA7, AP2A2, AP2B1, AP2M1, AP2S1, AP3D1, APEX1, APH1A, APLP2, APMAP, AQP1, ARCN1, ARF6, ARFGAP1, ARFRP1, ARGLU1, ARHGAP1, ARHGAP21, ARHGAP31, ARHGAP35, ARHGDIA, ARHGEF17, ARHGEF2, ARID1A, ARID1B, ARL2, ARL6IP1, ARL6IP5, ARLN, ARMC6, ARPC1B, ASH1L, ATAD3A, ATF7, ATG13, ATN1, ATP1A1, ATP5MJ, ATP5PD, ATP5PO, ATP6V0A1, ATP6V1E1, ATP9A, ATPAF1, ATXN7L3, AUH, AUP1, B2M, BACE1, BAD, BAG3, BAG5, BBX, BCAS3, BCL2L2, BECN1, BLTP2, BLVRB, BMPR2, BNIP3L, BOP1, BPNT2, BRD3, BRD8, BRI3, BRMS1, BROX, BRPF3, BSG, BTAF1, BTBD7, BTF3, BTG2, BUD31, C14orf119, C1QA, C1R, C1S, C1orf198, C1orf35, C5orf15, CAB39, CALCOCO1, CALD1, CALM3, CAMKK2, CAND2, CANX, CAP1, CAPN1, CAPN2, CAPN7, CAPNS1, CASP4, CASZ1, CAV1, CAVIN1, CBR1, CBX1, CBX6, CBX7, CC2D1A, CCDC106, CCDC107, CCDC9, CCND3, CCNI, CCS, CCT3, CCT4, CCT6A, CCT7, CD14, CD164, CD248, CD74, CD9, CDC42BPB, CDC42EP1, CDC50A, CDC5L, CDH5, CDK2AP1, CDKN1B, CDPF1, CDV3, CEP85L, CEPT1, CERK, CERS2, CERT1, CFAP68, CHCHD6, CHD3, CHERP, CHKA, CHMP1B, CHP1, CHPF, CHTOP, CIC, CIITA, CIRBP, CIZ1, CLCN6, CLIC4, CLNS1A, CLPTM1L, CLSTN1, CLTA, CLTB, CLUH, CMSS1, CMTM6, CNN1, CNOT1, CNOT12, CNOT3, CNP, CNPPD1, CNPY3, CNRIP1, COL1A2, COL3A1, COL4A2, COMMD1, COMMD2, COMT, COPA, COPE, COPG1, COPS7A, COPS7B, COPS8, COPZ1, COQ9, CORO1C, CORO2B, CORO7, COX20, COX4I1, COX6B1, COX6C, CPNE3, CPSF7, CREB3L2, CREBBP, CREBZF, CRIP1, CRTAP, CRY2, CRYAB, CSDE1, CSK, CSNK1D, CSNK1G2, CSPG4, CSRP1, CTBP2, CTDNEP1, CTDP1, CTDSP1, CTNNA1, CTNND1, CTR9, CTSD, CTTN, CUEDC1, CUEDC2, CUL3, CUL4A, CUL5, CUX1, CWC22, CYB5R3, CYLD, CYP27A1, CYS1, CYTH1, DACT3, DAD1, DAZAP2, DCAF5, DCN, DDAH1, DDB1, DDIT3, DDIT4, DDR2, DDX17, DDX19A, DDX21, DDX24, DDX41, DDX42, DDX47, DDX5, DDX54, DDX56, DEDD, DEF8, DEGS1, DEK, DENND2B, DENND4B, DENR, DGAT1, DGKA, DGLUCY, DGUOK, DHCR7, DHDDS, DHX15, DHX29, DHX38, DIAPH1, DIMT1, DIP2C, DIXDC1, DLGAP4, DLST, DMPK, DNAJB14, DNAJB5, DNAJC19, DNAJC21, DNAJC5, DNASE2, DNM2, DNPEP, DOCK1, DOK4, DPH7, DPYSL2, DST, DSTN, DTD1, DTNA, DTX3, DUS1L, DUSP1, DUSP23, DUSP3, DVL2, DYNC1H1, EAPP, ECE1, ECH1, ECHS1, EDC4, EEF1D, EEF2, EEF2K, EEIG1, EFEMP2, EFHD2, EGLN2, EGLN3, EGR1, EHBP1L1, EHD2, EI24, EIF1AD, EIF2B4, EIF3B, EIF3D, EIF3G, EIF3L, EIF4G1, EIF5A, EIF5B, ELN, ELOF1, ELP1, EMC10, EMILIN1, EP400, EPAS1, EPC1, EPS8, ERBB2, ERBIN, ERF, ERGIC3, ESAM, ESYT1, ETF1, ETS1, EVA1B, EVA1C, EXOC1, EXOSC10, EXT1, EZH1, FAM120A, FAM120AOS, FAM162A, FAM168A, FAM193A, FAM32A, FAM8A1, FAM91A1, FARP1, FBLIM1, FBN1, FBRSL1, FBXO31, FBXW2, FCGRT, FERMT2, FHOD1, FKBP10, FKBP15, FKBP1A, FKBP5, FLII, FLOT2, FN1, FNDC3A, FNDC4, FOS, FOSB, FOSL2, FOXC1, FOXC2, FOXJ3, FOXP4, FSCN1, FSTL1, FUBP1, FUBP3, FUS, FYRD1, G3BP1, G3BP2, G6PC3, GANAB, GAPDH, GARS1, GATAD1, GBE1, GBF1, GDE1, GET4, GFM2, GFUS, GGA1, GGT7, GHDC, GIT1, GIT2, GKAP1, GLG1, GLIS2, GLO1, GLOD4, GLT8D1, GMPPA, GNAI3, GNB1, GNB2, GNG12, GNPDA1, GNPTG, GOLGA2, GOLPH3, GOPC, GORASP2, GOSR1, GPAA1, GPAT4, GPI, GPR176, GPS1, GPS2, GPX4, GSTO1, GSTP1, GTF2A1, GTF2A2, GTF3A, GTF3C2, GTPBP4, GUCD1, GUK1, GYG1, H1-10, H2AJ, H3-3B, HACL1, HADH, HADHA, HADHB, HAX1, HBP1, HDAC10, HDGFL2, HDLBP, HEBP1, HECTD2, HERC1, HERC2, HEY2, HGS, HINT1, HK1, HM13, HMG20B, HMGB1, HMGN4, HNRNPA2B1, HNRNPA3, HNRNPAB, HNRNPC, HNRNPDL, HNRNPH1, HNRNPH3, HNRNPK, HNRNPL, HNRNPM, HNRNPUL1, HP1BP3, HSD17B4, HSF1, HSP90AA1, HSP90AB1, HSPA8, HSPA9, HSPB8, HYOU1, HYPK, IARS1, ID1, ID3, IDH1, IDH3A, IER2, IFFO1, IFIT3, IFNAR1, IFNGR1, IFNGR2, IFRD2, IGF1, IGFBP7, IKZF5, IL15, IL6ST, IMP3, IMP4, ING4, INO80, INPP5K, INTS15, INTS3, IPO5, IPO7, IQSEC1, IRF2, IRF2BP1, IRF2BP2, ISG20L2, IST1, ITGA10, ITGA3, ITGAV, ITGB1, JAK1, JMJD8, JOSD1, JUND, KANK2, KATNA1, KCTD18, KDELR1, KDELR2, KDM2A, KHSRP, KIAA0232, KIAA1191, KIF1C, KIFC3, KIRREL1, KLF4, KLF6, KLHL17, KLHL21, KMT2A, KMT2B, KMT2C, KMT2D, KMT5A, KTN1, KXD1, LAMB2, LAMP1, LAMTOR4, LAP3, LAPTM4A, LAPTM5, LCP1, LENG8, LEPROT, LGALS1, LGALS3BP, LGMN, LHFPL6, LMBR1, LMNA, LMNB2, LMO2, LMOD1, LNPEP, LONRF1, LPP, LRFN3, LRIG1, LRP1, LRP3, LRP5, LRRC58, LRRC59, LRRC8A, LRRFIP1, LSM5, LTAP1, LTBP1, LTBP3, LTO1, LTV1, LUC7L2, LZTS2, MACROH2A1, MAF1, MAFG, MAML2, MAN2A2, MANSC1, MAP1LC3B, MAP2K2, MAP3K3, MAP4K4, MAP4K5, MAP7D1, MAPK1, MAPK14, MAPK8IP3, MAPKAPK2, MAPRE1, MAPRE2, MARCHF6, MARCKS, MARK2, MARK4, MBD1, MBD3, MBIP, MCAM, MCAT, MCL1, MCM7, MCRS1, MDH2, MED13L, MED15, MEGF8, MEPCE, METAP2, METRN, MFN2, MGAT1, MGAT5, MGST2, MICU1, MIEF1, MIER2, MKNK2, MLEC, MLF2, MLLT6, MMADHC, MMP14, MMRN2, MOCS1, MON1A, MPG, MPZL1, MRFAP1, MROH1, MRPL10, MRPL12, MRPL22, MRPL37, MRPL38, MRPL40, MRPL9, MRPS15, MRPS16, MRPS2, MRPS21, MRPS24, MRPS34, MRTFA, MSRB2, MSRB3, MTCH1, MTFR1L, MTHFD2, MTIF3, MTMR11, MTPN, MTSS2, MUS81, MUTYH, MXI1, MYC, MYCBP2, MYDGF, MYH11, MYH9, MYL12B, MYL6, MYLK, MYO1D, MYO9B, MYPOP, NAA35, NAA38, NAA50, NAB2, NACA, NADK2, NAGLU, NARF, NARS1, NAT10, NCBP2, NCBP3, NCK2, NCKAP1, NCOA4, NCOA5, NDUFA7, NDUFA8, NDUFB1, NDUFB10, NDUFB7, NDUFB9, NDUFC2, NDUFS7, NECAP2, NEK7, NELFB, NENF, NF2, NFE2L1, NFIA, NFIX, NFKB1, NFKB2, NFKBIA, NGRN, NIBAN1, NISCH, NLGN2, NLRX1, NME3, NOL3, NOP16, NOP9, NOSIP, NOTCH2, NOTCH3, NPR1, NPY1R, NR1D1, NR1H3, NR2C2, NR3C1, NR4A1, NREP, NSD1, NSMCE1, NSMF, NUBP2, NUCKS1, NUCLEOLIN, NUDC, NUDT22, NUMA1, NUMB, NUMBL, NUP188, NUP205, NUP214, NUP58, NUP62, NXF1, ODC1, OGA, OGDH, OPTN, ORMDL3, OXR1, P3H4, P4HA1, P4HB, PACS1, PACS2, PALLD, PAM, PAM16, PBXIP1, PCDH7, PCED1A, PCIF1, PCMT1, PCNP, PDIA3, PDIA6, PDLIM7, PDS5A, PEBP1, PELP1, PER1, PER2, PER3, PES1, PEX10, PEX16, PEX2, PFN1, PGLS, PHAX, PHB1, PHC2, PHF2, PHPT1, PI4KA, PICALM, PIGB, PIGT, PIK3C2A, PIK3CB, PIK3CD, PIK3R2, PIKFYVE, PINK1, PINX1, PIP4P1, PISD, PITHD1, PITPNB, PKD1, PKD2, PKM, PKN1, PLCD1, PLEKHA4, PLEKHM2, PLIN3, PLOD1, PLPP1, PMP22, PMPCA, PMPCB, PMVK, PNN, PNRC1, POFUT2, POGK, POLR2C, POLR2K, POLR2L, POLR3E, POMGNT2, POP4, PPARD, PPIA, PPM1G, PPME1, PPP1CC, PPP1R12A, PPP1R12B, PPP1R14A, PPP1R15B, PPP1R26, PPP2CA, PPP2R1A, PPP2R5A, PPP2R5B, PPP2R5C, PPP3CA, PPP6R1, PPTC7, PRCC, PRDX3, PRDX5, PRKCSH, PRKG1, PRPF19, PRPF6, PRPF8, PSIP1, PSMA6, PSMA7, PSMB1, PSMB4, PSMB6, PSMC4, PSMC5, PSMD2, PSMD4, PSMD8, PSMD9, PSME2, PSPC1, PTBP1, PTDSS2, PTGES2, PTGES3, PTOV1, PTP4A1, PTP4A2, PWP1, PXN, QARS1, QSOX2, RAB11B, RAB11FIP3, RAB1B, RAB35, RAB3IL1, RAB4A, RAB4B, RAB5C, RAB7A, RABAC1, RABEPK, RABL6, RAC1, RACK1, RAD23A, RAD23B, RAF1, RALGAPA2, RALGDS, RAMP2, RAN, RARS1, RARS2, RASAL2, RASGRP2, RASSF3, RAVER1, RB1CC1, RBFOX2, RBM25, RBM27, RBM39, RBM5, RCAN2, RCN2, RDH10, RELA, REPS1, RHOA, RHOB, RHOG, RHOT2, RIPOR1, RNASEH2C, RNF10, RNF103, RNF121, RNF126, RNF139, RNF181, RNF185, RNF215, RNF220, RNF4, RNF7, RNPEPL1, ROCK2, ROGDI, RPF1, RPL13A, RPL15, RPL27A, RPL30, RPL32, RPL37A, RPL8, RPLP1, RPN1, RPN2, RPS12, RPS16, RPS17, RPS21, RPS6KA2, RRAS, RRBP1, RRP36, RSL24D1, RSRP1, RTCB, RTF2, RXRA, RYK, S1PR1, S1PR3, SAFB, SAFB2, SAMD4A, SARNP, SART3, SAT2, SAV1, SBNO2, SCAF1, SCAF11, SCAF4, SCAMP2, SCFD1, SCMH1, SCP2, SCRN1, SCUBE3, SCYL1, SCYL2, SDC2, SDF4, SDHAF2, SEC13, SEC24C, SEC24D, SEC31A, SEC61A1, SEC63, SEL1L, SELENOF, SELENOP, SENP2, SENP5, SEPHS2, SEPTIN4, SERINC1, SERINC3, SERPINB6, SERPING1, SERPINH1, SERTAD1, SESN2, SETD5, SF1, SF3A2, SF3A3, SF3B1, SF3B6, SFPQ, SFSWAP, SFT2D2, SGTA, SH2B1, SH3BGRL3, SH3GL1, SH3GLB1, SHARPIN, SHC1, SHISA4, SHISA5, SHKBP1, SIAH2, SIGMAR1, SIRT2, SIX5, SKI, SKP1, SLBP, SLC12A4, SLC17A5, SLC25A11, SLC25A28, SLC25A30, SLC25A36, SLC25A38, SLC25A42, SLC26A6, SLC2A4RG, SLC30A1, SLC35B1, SLC35B2, SLC35E1, SLC35H1, SLC39A1, SLC39A9, SLC3A1, SLC44A2, SLC52A2, SLC5A6, SLC7A6, SLC7A6OS, SLCO2B1, SLMAP, SLTM, SMAD6, SMAP1, SMARCA4, SMG1, SMG7, SMIM29, SMIM7, SMO, SMPD1, SMTN, SNAPIN, SND1, SNF8, SNRNP200, SNRNP70, SNRPA, SNW1, SNX33, SNX9, SOCS3, SON, SORBS3, SORT1, SPAG9, SPATA2, SPATS2L, SPCS1, SPCS3, SPEG, SPINDOC, SPIRE1, SPNS1, SPRYD3, SPSB3, SPTAN1, SPTLC1, SQOR, SQSTM1, SRC, SRF, SRP14, SRP54, SRPRA, SRRM2, SRSF2, SRSF3, SRSF4, SRSF5, SRSF9, SSB, SSH3, SSRP1, SSU72, ST13, ST6GALNAC6, STARD7, STAT1, STAT2, STAT3, STAT5A, STIM1, STK16, STK25, STK38L, STK40, STN1, STOM, STOML1, STRN4, STT3A, STT3B, STX16, STX3, STXBP3, SUCLA2, SUN2, SUPT16H, SUPT20H, SUPT5H, SUPT6H, SURF4, SUSD6, SYNCRIP, SYNPO, SYT11, SZRD1, TAB1, TACC1, TAF10, TAF13, TAF5L, TAF7, TAOK1, TAX1BP3, TBC1D10A, TBC1D10B, TCEA2, TCERG1, TCF25, TCF3, TCF7L2, TCHP, TCOF1, TCTA, TDG, TENT2, TESK1, TGFB1I1, TGFBR2, TGOLN2, THADA, THBD, THRAP3, TIA1, TIAL1, TIMP2, TINAGL1, TLE2, TLE5, TLN1, TMBIM6, TMED10, TMED2, TMED9, TMEM109, TMEM126B, TMEM127, TMEM147, TMEM161A, TMEM186, TMEM200B, TMEM214, TMEM219, TMEM237, TMEM259, TMEM43, TMEM9B, TMSB10, TMT1A, TMUB2, TMX3, TNFRSF12A, TNFSF12, TNIP1, TNIP2, TNKS2, TNRC18, TNRC6B, TNS1, TOB2, TOMM20, TOMM5, TOMM70, TOP2B, TP53BP2, TPCN1, TPD52L2, TPH1, TPM3, TRADD, TRAF5, TRAF7, TRAFD1, TRAM1, TRAPPC11, TRAPPC2L, TREH, TRIM28, TRIM3, TRIP12, TRMT2A, TSEN34, TSKU, TTBK2, TTC14, TTC31, TTC4, TTL, TUBA1B, TXLNA, TXN, TXNIP, TXNL1, TXNRD1, TYROBP, U2AF2, UBA2, UBAP1, UBE2D4, UBE2H, UBE2O, UBE2R2, UBE2Z, UBE3C, UBTF, UBXN2B, UBXN4, UGP2, UHRF2, ULK1, UNC45A, UNK, UQCR11, UQCRC2, URGCP, URM1, USF1, USP19, USP20, USP21, USP28, USP39, USP5, UTRN, VAMP3, VAMP5, VAMP8, VASN, VCAM1, VCL, VGLL4, VKORC1, VMP1, VPS13D, VPS25, VPS26B, VPS35L, VPS39, VPS4A, VPS54, VTI1B, WBP1, WBP2, WDFY1, WDR1, WDR26, WDR59, WDR74, WDR77, WDR82, WDR83OS, WDTC1, WFS1, WIPF1, WSB2, WWTR1, XPOT, XPR1, XRCC5, XRCC6, YAP1, YIF1A, YIPF3, YIPF4, YJU2B, YLPM1, YPEL5, YWHAB, YWHAE, YWHAG, YWHAH, YWHAZ, ZACN, ZBTB16, ZBTB4, ZBTB44, ZBTB5, ZBTB7A, ZC3H11A, ZC3H7A, ZC3H7B, ZCCHC9, ZDHHC18, ZDHHC5, ZEB1, ZER1, ZFAND1, ZFAND3, ZFAND5, ZFHX3, ZFP36, ZFTA, ZGPAT, ZMPSTE24, ZNF106, ZNF133, ZNF22, ZNF251, ZNF274, ZNF282, ZNF335, ZNF358, ZNF395, ZNF397, ZNF446, ZNF580, ZNF609, ZNF746, ZNF766, ZNF770, ZNF865, ZNF875, ZNFX1, ZNHIT1, ZNRD2, ZSWIM8, ZYX
Column: 41467_2020_20087_MOESM11_ESM.xlsx-Supplementary_Data_8B-MohammadiVg_ARTAORT
Caption: S-LDSC. We determined that the non-coding annotations retained the bulk of the overall signals (**8**)  Supplementary Dataset 8

Genes (1402): ABCA2, ABCA6, ABCB8, ABHD8, ABI1, ABI2, ABL1, ABT1, ACADL, ACBD3, ACLY, ACOX1, ACOX2, ACP2, ACSL1, ACSL3, ACTB, ACTN1, ACTN4, ACTR1A, ACTR2, ACTR5, ADAR, ADD1, ADGRG1, ADGRL2, ADIPOR2, ADNP, ADO, AGFG1, AGFG2, AHNAK, AHR, AKAP11, AKT1, AKT2, AKT3, ALAS1, ALKBH5, AMD1, AMOTL1, AMOTL2, AMPD2, AMZ2, ANAPC2, ANG, ANGEL1, ANGEL2, ANKFY1, ANKRD13A, ANKRD23, ANKS3, ANKZF1, ANO8, ANXA11, ANXA4, AP1G1, AP2B1, AP2M1, AP5Z1, APBA3, APBB2, APEX1, APLP2, APMAP, APPL1, ARF3, ARFGAP2, ARGLU1, ARHGAP10, ARHGAP12, ARHGAP23, ARHGAP35, ARHGAP45, ARHGEF10L, ARL2, ARL6IP1, ARL6IP5, ARLN, ARPC1B, ARRB2, ARRDC1, ASAP2, ASB6, ASCC2, ATAD2, ATF7, ATG2B, ATG9A, ATMIN, ATOH8, ATP11B, ATP1A1, ATP2A2, ATP2B4, ATP5MC3, ATP5PO, ATP6V0B, ATP6V1C1, ATP6V1E1, ATP8B2, ATRAID, ATXN1L, ATXN7L3B, AUP1, AXIN1, AXL, B2M, B4GALT5, BABAM1, BACE1, BAZ2A, BBS1, BBX, BCAM, BCAP29, BCAS2, BCAT2, BCL2L2, BCL6, BCL9L, BET1, BHLHE40, BICRA, BICRAL, BLVRA, BMERB1, BMP1, BMPR2, BNIP3L, BRD4, BRD8, BRF1, BRMS1, BSDC1, BSG, BTBD1, BTBD10, BTBD2, BUB3, BUD13, C11orf58, C14orf119, C18orf21, C19orf12, C1R, C1S, CAB39, CACTIN, CACYBP, CAD, CALCOCO1, CALD1, CALM1, CALM3, CALU, CAMK2G, CAMKK2, CANT1, CANX, CAPN10, CAPN2, CAPZB, CARMIL1, CASKIN2, CAV1, CAVIN1, CAVIN2, CBX1, CBX7, CC2D1A, CCDC107, CCDC167, CCDC66, CCNG2, CCNT1, CCSER2, CCT4, CCT6A, CCT7, CD14, CD164, CD248, CD2AP, CD4, CD68, CD74, CD9, CDC14B, CDC37L1, CDC42BPB, CDC42EP1, CDC42EP4, CDC50A, CDH5, CDK18, CDK9, CDKN1B, CDR2L, CDV3, CEBPG, CELF1, CELF2, CEP170B, CEP57, CEPT1, CERS2, CES2, CFAP36, CFDP1, CFL2, CHD3, CHD4, CHD9, CHERP, CHFR, CHID1, CHPF, CIRBP, CIZ1, CLASP1, CLASP2, CLCN6, CLIC4, CLINT1, CLIP1, CLK1, CLPTM1, CLPTM1L, CLSTN1, CLTA, CLTB, CLUH, CMC2, CMPK1, CMTR2, CNN1, CNN2, CNN3, CNOT12, CNP, CNPPD1, CNPY3, CNRIP1, COASY, COBLL1, COG1, COG7, COL1A2, COL3A1, COL4A1, COL5A1, COL5A2, COLGALT1, COMMD6, COPA, COPE, COPS7A, COPS7B, COQ9, CORO1A, CORO1C, CORO2B, COX4I1, COX6C, COX7A2L, CPPED1, CPSF2, CPSF4, CPSF7, CREB1, CREBL2, CREBZF, CRIP1, CRKL, CRTC3, CRYBG1, CRYZL1, CSDE1, CSPG4, CSRNP1, CSRP1, CTDP1, CTDSP1, CTDSPL, CTNNA1, CTNND1, CTSD, CTTN, CTTNBP2NL, CUEDC2, CUL2, CUL3, CUL4A, CUX1, CXCR5, CYB5R3, CYTH1, CYTH3, DACT3, DAD1, DAG1, DAZAP2, DBR1, DCAF12, DCAF8, DCPS, DCTN4, DCUN1D3, DDIT4, DDR2, DDX17, DDX21, DDX23, DDX24, DDX42, DEF8, DEGS1, DEK, DENND2B, DENND4C, DENND6A, DERL1, DGKD, DGKH, DGLUCY, DHDDS, DHRS3, DHX15, DIAPH1, DIP2C, DIS3, DLAT, DMAC1, DMAP1, DMWD, DNAJB11, DNAJB4, DNAJB5, DNAJC10, DNAJC30, DNAJC5, DPAGT1, DPYSL2, DRG2, DSEL, DST, DSTN, DTX3, DTX3L, DTYMK, DUS1L, DUSP3, DUSP6, DUSP8, DVL3, DYNC1H1, DYNC2I2, DYNLL1, E4F1, EAPP, ECE1, ECHS1, EDN1, EEF1D, EEF2, EEIG1, EFEMP1, EFEMP2, EFHD1, EFHD2, EFL1, EGFL7, EGLN2, EGR1, EGR3, EHD2, EHMT1, EI24, EIF2AK1, EIF2B5, EIF3G, EIF4A1, EIF4E2, EIF4ENIF1, EIF4G1, EIF5, EIF5A, EIF5B, EIPR1, ELAVL1, ELF1, ELN, ELOF1, ELOVL5, EMC3, EMCN, EML2, EMP3, EMSY, ENO2, EPAS1, EPB41L2, EPN2, EPS8, ERAL1, ERF, ERP29, ESAM, ESS2, EVA1B, EVI5L, EXOC1, EXOSC8, EZH1, FAH, FAM120A, FAM219A, FAM53C, FAM8A1, FARSA, FARSB, FASTK, FBLN5, FBN1, FBRSL1, FBXL20, FBXL7, FBXO30, FBXO42, FBXW2, FDX2, FERMT2, FGFR1, FHIP2B, FILIP1, FKBP10, FKBP1A, FKBP5, FLII, FLOT2, FLT3LG, FLT4, FLYWCH2, FMC1, FN1, FNBP1, FNDC3B, FNDC4, FOS, FOSB, FOSL2, FOXC1, FOXJ2, FOXJ3, FOXS1, FPGS, FSCN1, FSTL1, FSTL3, FUS, FYN, FYTTD1, FZR1, GAPDH, GATAD2B, GBA2, GBE1, GCC1, GCN1, GDI2, GGCT, GGNBP2, GHITM, GIMAP4, GIMAP6, GLG1, GLIPR1, GLO1, GMPPA, GNE, GNG11, GNG12, GOLGA2, GOLGB1, GOLIM4, GPATCH8, GPBP1L1, GPI, GPS2, GPX4, GRINA, GRK2, GSTO1, GTF2A2, GTPBP1, GTPBP3, H1-2, H2AJ, H3-3B, HADH, HADHA, HCFC1R1, HDAC3, HDAC7, HDHD5, HEATR5B, HECA, HECTD3, HERC1, HERC4, HEYL, HGS, HIBADH, HIF1A, HINT3, HK1, HM13, HMBOX1, HMG20B, HMGB1, HMGCS1, HMGN3, HNRNPA1, HNRNPA2B1, HNRNPA3, HNRNPAB, HNRNPDL, HNRNPF, HNRNPH1, HNRNPK, HNRNPL, HNRNPM, HNRNPU, HNRNPUL1, HSD17B4, HSP90AA1, HSP90AB1, HSP90B1, HSPA8, HSPA9, HSPH1, HYAL2, HYOU1, IARS1, IARS2, IBTK, ID1, ID3, IDI1, IFFO1, IFRD2, IFT140, IFT22, IFT52, IGFBP4, IGFBP7, IL1R1, IL6ST, ILF3, IMMP2L, IMP3, INO80, INO80C, INPPL1, IP6K1, IPO5, IQSEC1, IRAG1, IRAK4, IREB2, IRF2, IRF2BP1, IRF2BP2, IST1, ITCH, ITGAV, ITGB1, ITPRIP, JADE2, JAG2, JAK1, JAK3, JMY, JOSD1, JUND, KANSL1L, KARS1, KATNA1, KBTBD2, KCNA5, KCNIP2, KCTD15, KCTD2, KCTD20, KDELR1, KHSRP, KIAA1191, KIF1C, KIF3B, KIF5B, KLC1, KLF11, KLF16, KLF3, KLF6, KLF9, KLHL26, KLHL3, KLHL7, KMT2D, KMT2E, KPNA1, KTN1, KXD1, L3MBTL2, LAMTOR2, LAMTOR4, LAPTM4A, LAPTM5, LATS2, LCAT, LCP1, LDLRAD3, LENG8, LEPROT, LEPROTL1, LETMD1, LGALS1, LHFPL6, LMAN1, LMNA, LMO2, LMOD1, LMTK1, LMTK2, LNPEP, LPCAT1, LPCAT3, LPP, LRCH3, LRIG1, LRP5, LRRC32, LRRC47, LRRC59, LRRC8A, LRRFIP2, LTAP1, LTBP3, LUC7L, LUC7L3, LUZP1, LZTS2, MACROD1, MAD2L1BP, MAFF, MAFG, MAGOHB, MAK16, MAML1, MANSC1, MAP1S, MAP2K1, MAP2K2, MAP3K20, MAP3K3, MAP3K5, MAP4, MAP7D1, MAPK1, MAPK14, MAPKAPK2, MAPKAPK3, MAPRE1, MARCHF7, MARK4, MAX, MBD1, MBD4, MBNL1, MBTPS1, MCAM, MCC, MCCC2, MCL1, MCMBP, MED1, MED11, MED13L, MEGF9, MESD, METAP1, METAP1D, METTL22, METTL3, MFF, MFN2, MGAT1, MIDN, MIIP, MKLN1, MKNK2, MLEC, MLF2, MLLT6, MLX, MMADHC, MMP14, MMP2, MOB1A, MOB3A, MON2, MORC3, MPC1, MPC2, MPEG1, MPI, MRC1, MROH1, MRPL22, MRPL28, MRPL40, MRPS21, MRPS25, MRPS31, MRPS35, MRTFB, MSC, MSMO1, MSRA, MSRB2, MSRB3, MTA1, MTCH1, MTDH, MTHFD2, MTMR11, MTMR4, MTOR, MTPN, MTURN, MUS81, MUTYH, MXI1, MYBBP1A, MYCBP2, MYH10, MYH11, MYH9, MYL12B, MYLK, MYO19, MYO1C, MYO1D, MYO9B, MYOCD, NAA50, NAB2, NACA, NACC2, NADSYN1, NANS, NCBP2AS2, NCKAP1, NCKAP5L, NCOA7, NDEL1, NDRG1, NDRG2, NDST2, NDUFA3, NDUFB1, NDUFB7, NDUFC2, NDUFS2, NDUFS7, NDUFV2, NELFB, NENF, NES, NF2, NFE2L1, NFIX, NFKBIA, NGRN, NIBAN1, NIP7, NISCH, NME3, NMT1, NOLC1, NOP10, NOTCH3, NPAS2, NR2F2, NR3C1, NR4A1, NRF1, NRIP1, NSD1, NSFL1C, NSL1, NSMAF, NSMCE1, NSMF, NSRP1, NT5C3A, NUBP2, NUCKS1, NUCLEOLIN, NUDC, NUDT1, NUFIP2, NUP153, NUP205, NUP93, NXF1, ODC1, OGA, OPTN, OSBPL7, OSTM1, OXA1L, OXR1, OXSR1, P4HB, PABPC4, PACS1, PACS2, PAFAH1B2, PALLD, PALM, PAM, PARVA, PBXIP1, PCBP4, PCMT1, PDCD6, PDE3A, PDE5A, PDHX, PDIA3, PDLIM2, PDLIM5, PDLIM7, PDZRN4, PELP1, PER1, PEX10, PEX26, PFKM, PFN1, PGLS, PGRMC2, PHB1, PHC2, PHC3, PHETA2, PHF14, PHF2, PHLDB1, PHRF1, PI4KA, PICALM, PIEZO1, PIGT, PIGX, PIK3C2A, PIK3CA, PIK3R1, PIP4K2B, PIP5K1C, PITHD1, PKD1, PKD2, PKN1, PKN2, PLAUR, PLBD2, PLEKHG3, PLEKHM2, PLIN1, PLOD1, PLOD3, PM20D2, PMP22, PMPCA, PMVK, PNKP, PNMA1, PNN, PNRC1, POLL, POLR2A, POLR2C, POLR2J, POLR2K, POLR2L, POLR3F, POLRMT, PPIH, PPM1L, PPME1, PPP1CC, PPP1R12B, PPP1R21, PPP2R1A, PPP2R2D, PPP2R5A, PPP6R1, PPP6R2, PPTC7, PRCC, PRCP, PRDM2, PRDX3, PRDX5, PRDX6, PRKAR2B, PRKCD, PRKCH, PRKCSH, PRKD1, PRKG1, PRKRIP1, PRP4K, PRPF19, PRPF31, PRPF6, PRPF8, PSIP1, PSMA7, PSMB1, PSMB3, PSMB4, PSMB6, PSMD3, PSMD4, PSMG2, PTBP1, PTDSS2, PTGES3, PTK2, PTPN18, PTPN21, PTPN23, PTPRS, PUM2, PVR, QARS1, RAB11A, RAB11B, RAB11FIP2, RAB11FIP3, RAB1B, RAB23, RAB40B, RAB4B, RAB5A, RAB5C, RABAC1, RABL6, RAC1, RACK1, RAD23B, RALGAPA2, RAN, RANBP6, RAP1GDS1, RAPGEF2, RARS2, RASA3, RASAL2, RASGRP2, RASL12, RASSF3, RB1CC1, RBFOX2, RBM12, RBM14, RBM25, RBM33, RBM5, RC3H1, RCN2, REEP4, REEP5, REPS1, REV1, REXO4, RFFL, RFNG, RGS19, RHOA, RHOB, RHOBTB2, RHOD, RHOT2, RIC1, RIC8A, RIDA, RMND5A, RMP64, RNF126, RNF145, RNF181, RNF187, RNF20, RNF26, RNF34, RNF7, RNH1, RNPEP, RNPEPL1, RPF1, RPL13A, RPL15, RPL27A, RPL37A, RPN2, RPP38, RPRD1A, RPS12, RPS16, RPS17, RPS21, RPS5, RPS6KA2, RPS6KB2, RRAS, RRBP1, RRP1, RSRP1, RTF2, S1PR2, SAMD4A, SAMD4B, SAMD8, SARM1, SARNP, SATB1, SAV1, SBF1, SBNO2, SCAF1, SCAMP2, SCAMP4, SCARF1, SCARF2, SCP2, SCRN1, SDAD1, SDC2, SDF4, SEC13, SEC23A, SEC31A, SEC61A1, SEC63, SEL1L, SELENOF, SELENOP, SENP6, SEPHS1, SEPTIN11, SEPTIN8, SEPTIN9, SERINC1, SERINC3, SERPINF1, SERPING1, SERPINH1, SERTAD1, SETD1B, SETD5, SF1, SF3B1, SFSWAP, SH2B3, SH3BGRL2, SH3BGRL3, SH3BP4, SH3GL1, SHARPIN, SHC1, SHISA4, SIAH2, SIRT3, SIX5, SKI, SLC17A5, SLC19A2, SLC1A3, SLC23A2, SLC25A25, SLC25A28, SLC25A36, SLC26A6, SLC27A1, SLC30A1, SLC30A5, SLC35E1, SLC39A1, SLC39A13, SLC39A14, SLC39A3, SLC44A2, SLC4A2, SLMAP, SMARCA2, SMARCA5, SMARCD2, SMARCD3, SMG7, SMNDC1, SMURF1, SNAPC2, SND1, SNF8, SNN, SNRNP200, SNRNP70, SNX1, SNX33, SOCS3, SOCS5, SON, SORBS3, SORT1, SOX13, SOX9, SPAG9, SPCS1, SPECC1, SPECC1L, SPEG, SPEN, SPIN1, SPINDOC, SPIRE1, SPNS1, SPOP, SPRED1, SPRYD3, SPSB3, SPTAN1, SQOR, SQSTM1, SRA1, SREBF2, SRF, SRGN, SRI, SRP14, SRP9, SRPRA, SRPRB, SRRM2, SRSF2, SRSF3, SRSF5, SRSF6, SRSF9, SSBP2, SSNA1, SSRP1, SSU72, ST3GAL3, STAM2, STARD3, STARD7, STAT3, STIMATE, STK10, STK25, STK35, STK36, STK38, STRADA, STX16, SUN1, SUN2, SUPT20H, SUPT5H, SURF4, SUSD6, SYDE1, SYNGR2, SYNJ2BP, SYNPO, SZRD1, TAB2, TADA2B, TADA3, TAF10, TAF11, TAF2, TANGO2, TASOR, TBC1D10A, TBC1D17, TBL1XR1, TBXA2R, TCERG1, TCF25, TCF7L1, TCTA, TEAD1, TEAD3, TENT2, TENT5B, TERF2IP, TESK1, TEX264, TFCP2, TFEB, TFG, TGFB1I1, TGFBR2, TGFBRAP1, TGOLN2, THAP7, THRA, TICAM1, TIMM10B, TIMMDC1, TIMP2, TINAGL1, TJP1, TLN1, TM9SF4, TMBIM6, TMED10, TMED9, TMEM109, TMEM126B, TMEM127, TMEM150A, TMEM200B, TMEM214, TMEM259, TMEM43, TMEM63B, TMOD1, TMUB1, TMUB2, TMX3, TNFRSF12A, TNFRSF14, TNFRSF1A, TNFSF12, TNIP1, TNIP2, TNRC18, TNS1, TNS2, TOB2, TOMM40, TOMM5, TOP2B, TOR1AIP1, TP53BP1, TPCN1, TPD52L2, TPM3, TPR, TRAF5, TRAF7, TRAK2, TRAM1, TREH, TRIB1, TRIM21, TRIM3, TRIM65, TRIO, TRIP12, TRMT2A, TRMT61A, TRPM7, TSC22D1, TSKU, TSPYL1, TSPYL5, TSSC4, TTI1, TUBA1B, TUBGCP2, TUBGCP6, TWF2, TXN2, TXNIP, TXNL1, TXNRD1, U2AF2, UBA2, UBAC1, UBAC2, UBE2G2, UBE4A, UBE4B, UBP1, UBR3, UBXN11, UBXN4, UBXN6, UFD1, UHMK1, ULK1, UNC119, UNC119B, UNC45A, UPF2, UPP1, UQCR11, UQCRC2, URGCP, USP12, USP16, USP21, USP22, USP4, USP5, USP8, UTP6, UTRN, VAC14, VAMP2, VAMP3, VAPA, VASN, VASP, VCAN, VCF1, VCL, VCP, VIT, VKORC1, VKORC1L1, VPS35L, VPS37C, VPS39, VSTM4, WASL, WDR1, WDR47, WDR5, WDR55, WDR82, WDR91, WIZ, WNK1, WSB2, WWTR1, XPO7, XPOT, XRCC6, YAP1, YARS1, YBX3, YIF1A, YIF1B, YIPF5, YME1L1, YPEL5, YWHAB, YWHAG, YWHAH, YY1, ZBTB38, ZBTB4, ZBTB47, ZC3H11A, ZC3H4, ZC3H7A, ZC3H7B, ZC3HAV1, ZDHHC6, ZFC3H1, ZHX2, ZNF106, ZNF207, ZNF280D, ZNF316, ZNF358, ZNF444, ZNF644, ZNF664, ZNF687, ZNF777, ZNF784, ZNF787, ZNF853, ZNF875, ZNFX1, ZNHIT6, ZNRD2, ZRANB1, ZSCAN18, ZYG11B, ZYX
Column: 41467_2020_20087_MOESM11_ESM.xlsx-Supplementary_Data_8B-MohammadiVg_ARTCRN
Caption: S-LDSC. We determined that the non-coding annotations retained the bulk of the overall signals (**8**)  Supplementary Dataset 8

Paper: PMC7721881 (part 59 of 81)
